Source: Rummagene, which extracts columns of genes from supplementary tables. Genes are given as human symbols even where the study used another organism, and not in the table's order.

Genes (394): FSTL1, ST6GALNAC6, CSMD1, ANKRD65, SHISA8, SCARB2, SIPA1, C1GALT1C1, CD34, LTBP1, ADTRP, PAPLN, MROH2A, COL5A2, TUBB6, FOXRED2, MMP19, ACTN1, CD93, TRIB2, F2R, CCDC158, PTN, COL3A1, PPP1R18, CFAP65, LTBP3, SEMA4C, COL5A1, GPD1, GRINA, SERPINB1, SEMA4B, FRMD6, UBE2U, WIF1, GATA5, KCNQ1, CCN4, OGN, PLXNA3, B3GNT9, CXCL10, RPS6KB2, KDELR3, THEM6, ZC3HAV1L, AIF1, FLNA, PARP14, TPM4, PTMS, HMCN1, ZNF316, PRRX1, TWF2, RPP30, SERPING1, ALDH1B1, HSPG2, FGFR1, DNASE1L1, MCAM, TAP1, GALNT2, KCTD12, B3GALT5, FAP, OSBPL3, RASSF2, IRX2, PALD1, SIGLEC1, PDZK1IP1, PIEZO2, DUSP8, SHISA2, EXT1, GLRX5, MXD4, ALDH3A1, MMP15, COPZ2, IL2RG, FAM171A1, SIRPA, DIRAS2, CD38, CAPZA3, ST8SIA3, CSPG4, RBM27, TXNDC5, EPHB3, LYVE1, CYP21A2, ADGRA2, FBN1, HEXIM1, IRGQ, DPYSL3, NRK, POU3F1, ITFG2, TK1, PI16, SPATA3, RORB, CMKLR1, ZFYVE16, NAALADL2, ZNHIT2, NAA30, UCP2, ADAMTS15, ITGA5, TNFAIP1, MAPK8IP2, THBS1, PCBD1, AIFM1, JPH2, SFXN3, SPARC, S100A16, TP53I11, SLC16A10, COL1A1, ITGA9, RASAL1, SLC10A6, SYNE3, ADAMTS2, COL1A2, SLCO2B1, C5AR1, FKBP9, TGM2, CD244, NKAIN3, MMP2, ADAMTS17, GPT2, HCLS1, SPO11, ITGA7, OTULINL, QPRT, RSAD1, CERCAM, LEPROT, JAM2, CRISPLD2, IGFBP7, C2CD2, NPC1L1, LASP1, ASPN, PAX1, PDLIM2, BACE2, STON1, FAM43A, TMEM132A, RSPH6A, ZNF165, GNG2, LRRC75A, OLFM2, KRT36, PRDX3, LYZ, PGM5, ST6GALNAC5, CDC42EP1, TCHH, GPX7, GALNT5, CPXM1, EPHB2, TMEM176A, APLN, TMEM97, EMP2, CD74, EFNB1, CREB3L1, RASSF4, GPR75, SOWAHA, PODXL, EFEMP2, BCL2, LAMA2, SNX24, MYO18B, APRT, RHBDF2, CSRNP3, IQGAP2, CNN2, PLEKHD1, NFKBIE, ADAM12, GRN, SRXN1, ABCC3, TSPAN18, COL16A1, ADAMTS7, ADAMTS9, TMEM109, LAMC3, FKBP10, DAP, HABP2, VWA1, FN1, NUMBL, CRLS1, COL4A2, CYB5A, PARVA, ADCY7, DEF8, FAM114A1, KCNJ8, KNDC1, SHISA7, ERMAP, HMOX1, SH3BGRL2, CHADL, CMTM3, CALN1, ICOSLG, ZDHHC24, CTBP1, TSPAN11, ACADSB, DNAI4, TMEM119, VAMP8, NEDD9, SIX4, OLFML2A, PLSCR3, HSPB8, MSRB1, TRIB1, GMPR, CNPY4, ENC1, PTPRK, PLAC8, TMC6, NREP, MSN, HDAC7, PSMB8, THBD, MAFB, APOBEC4, TSPAN13, MFAP2, NCOR2, TRIM47, S1PR3, CHST2, C2, ADGRD1, ECHDC3, MAP4K1, ALDH1L1, TPM2, LOX, OAF, CEP350, TMEM164, EHHADH, RCN3, CD53, MST1R, ZNF771, NES, TMEM100, FTL, EPDR1, PLEKHH3, TSKU, GALNT4, DUSP3, FSCN1, RAMP2, FAH, SFRP1, ZEB2, AEBP1, CORO1B, DHH, PPP1R1B, SYNGR1, SYT10, PLVAP, FAM53B, NID1, ADAMTS12, PRDX2, DUSP9, SIX1, FHDC1, COL4A1, LUM, PPIC, SH3TC1, LDLR, PBXIP1, FOXS1, OMD, ALDH1L2, CORO2B, CPA5, MBOAT1, VAMP5, KCNJ5, TMEM229B, LENG1, DPF3, FZD5, TMEM176B, FCGRT, SERPINH1, ACVR1, CCND3, CAMK2N1, MPV17L2, HSPA12A, COL14A1, APLNR, CHRNA6, RHOC, CDYL2, SCD5, CEP83, WNT2, TMEM175, NAP1L3, ECM1, CSF1R, GNB4, LGI4, CD276, PPP1R1A, COL15A1, SCARB1, VSTM4, COL6A3, ITGA11, WNT2B, REEP5, IRF5, FGFRL1, SIDT1, PCSK6, EHD2, NFIX, TMEM37, PUDP, ISLR, EFNA5, FBXL7, PGAM1, THY1, ZBTB7C, NGFR, NQO1, CACNA2D1, SPATA13, FBLN2, PLD2, SERTAD1, TUBB, RHOD, GSDMD, SLITRK3, TAP2, GSR, TMEM158, COL6A2, FMOD, TMEM102, GLIPR2, CUBN, ADAMTS14
Column: Table_9.XLSX-miRNA-mRNA_relationship-Symbol
Caption: of HZ boar precocious miRNAs. A total of 2,525 miRNA-mRNA relationship pairs were identified (**Supplementary Table 9**)  Click here for additional data file

Paper: PMC9622794
